Gene lists read by software from the paper's tables and supplementary files (Rummagene). Names were converted to human gene symbols, whatever the organism studied; row order is not kept.

Genes (12): CCDC127, MFAP5, PRKAG2, PPARA, KRAS, PRKCE, SKAP2, RIMKLB, MSH2, A2ML1, TBC1D1, SDHA
Column: elife-89815-supp1.xlsx-supplementary_file_1e-Unnamed_0

Paper: PMC11548878
